Paper: PMC5930440
Source: Rummagene, which extracts columns of genes from supplementary tables. Genes are given as human symbols even where the study used another organism, and not in the table's order.

Column: 12881_2018_Article_578.nxml--Haplotype
Genes (5): APEX1 CTSG GC OGG1 TG
